Paper: PMC11531342
Source: Rummagene, which extracts columns of genes from supplementary tables. Genes are given as human symbols even where the study used another organism, and not in the table's order.

Column: nihms-2027660.nxml-Table_2-Gene_Name
Genes (64): SACK1G, MYBPH, GPIHBP1, CLCA4, ANGPTL5, LPIN3, MYL3, CNDP1, CDH1, MAS1, TMEM176A, PLP1, AZGP1, LRIT3, TGFBI, TROAP, NEUROD2, NOS2, CHI3L1, PODNL1, ZP2, CXCL1, SERPINE1, HOXD1, HPDL, KLK6, PLPP2, TXNIP, WFIKKN2, EPSTI1, ACP7, MDK, MUC12, C1orf94, H3C2, ESPL1, LOC102723996, TCEA3, BARHL1, CCNO, NIPAL4, MME, EFCAB13, H2AC13, H3C8, UGT8, SOWAHC, ARRDC3, SLIT1, KCNV1, HABP2, MYRF, POU2AF3, LIF, SLCO4A1, ST18, MAFB, CCR6, CA14, SMIM5, DDX43, ASB4, GJB1, IL17REL
